Gene lists read by software from the paper's tables and supplementary files (Rummagene). Names were converted to human gene symbols, whatever the organism studied; row order is not kept.

Genes (405): A2M ACHE ACY1 ADAM22 ADAMTS6 ADCY7 ADCYAP1R1 ADORA3 ADRA1A AGR2 AHR AKAP12 AKAP5 ALCAM ANKRD42 ANLN AP2S1 ARHGAP11A ARHGAP30 ARHGAP33 ARHGEF16 ASPM ASS1 ATOX1 ATP10D ATP2A1 ATP2B2 ATP5PF AURKA AURKB B3GAT1 BACH1 BDH1 BEGAIN BICD2 BICRAL BIRC5 BMP1 BRMS1 BUB1 BUB1B C1R C1S C3AR1 CA8 CAMK1D CAPN6 CASS4 CCAR1 CCBE1 CCDC146 CCN5 CCNA2 CCNB1 CCNB2 CCNF CD22 CD86 CDC20 CDC25C CDCA3 CDCA8 CDH1 CDH6 CDK1 CDKN3 CENPA CENPE CENPF CENPK CENPM CENPN CENPT CEP55 CEP72 CFD CHAF1B CHKA CHTF18 CIAO2A CKAP2 CKAP2L CKAP4 CKS2 CLDN10 CLSPN CMC2 CNTN4 COL8A2 COPS9 COX7B CPA3 CPAMD8 CTSS CYBB CYCS CYTH4 DBF4 DCHS2 DDR2 DENND1B DEPDC1 DEUP1 DIAPH3 DIO3 DLGAP5 DOCK10 DSG3 DUT DYNLT1 DYRK2 E2F1 E2F2 E2F8 ECM2 ECT2 ELAPOR1 ENO1 EPB41L2 EPHB3 ERN2 ESCO2 ESPL1 ETV4 EZH2 FADS1 FANCD2 FBXO5 FCGR1A FCGR3A FEN1 FGD2 FGL2 FIGNL1 FLI1 FNBP1 FOXK1 FOXM1 GAB2 GALE GAS7 GDA GEN1 GINS2 GLO1 GMNN GNA13 GNB4 GPM6B GPR174 GPR87 GPX7 GRAMD1C GSTP1 GTSE1 H2AX H2AZ1 HAS3 HDAC8 HEPACAM HERC3 HJURP HMGB2 HMGB3 HNMT HSD17B1 HSPA1A IGFBP3 IGSF9 IL16 IL17B IL2RA IL6R IP6K1 IQGAP3 ITIH4 JMY KCNE3 KCNJ2 KCTD12 KIF11 KIF14 KIF15 KIF18B KIF20A KIF22 KIF23 KIF2C KIF4A KIFC1 KLHL28 KLHL6 KLRD1 KLRK1 KPNA2 LAMC3 LBR LCNL1 LMAN1L LMNB1 LOXL2 LTF LY75 LY9 MAD2L1 MAFB MAGED1 MAPK12 MAPRE2 MASTL MCM4 MEGF10 MELK MERTK MICALL2 MIS18A MIS18BP1 MKI67 MME MMP9 MMRN1 MND1 MOB3B MPDU1 MRC1 MRPL55 MT1A MT1E MTFR2 MUC1 MUC16 MXD3 MYBL2 MYO16 MYO19 MYO1F MYO1G MYOC MYRFL N4BP2L1 NCAPG2 NCAPH NCOA1 NDC80 NDUFS4 NDUFV3 NEK2 NHSL1 NOCT NOTCH2 NPC2 NRP2 NRXN2 NUF2 NUSAP1 NYNRIN OGFRL1 P2RY1 P2RY12 P2RY13 P2RY6 PARM1 PARPBP PBK PCBP4 PCLO PCNA PDCD6 PDCD6IP PDE5A PHACTR2 PI16 PIGZ PIMREG PIP4K2A PLA2G5 PLEKHD1 PLK1 PLK4 POSTN POU6F1 PPDPF PRDM2 PRDX2 PREX2 PRKCSH PRR11 PSMA4 PSMG2 PSPH PTCH1 PTGDS PTGER2 PTPN22 PTPRC PTPRE PTPRO PTTG1 RAB15 RABGAP1L RACGAP1 RAD51 RAD54L RASGEF1C RASSF2 RBBP8 RBL2 RCAN1 RECQL4 RELN REXO2 RGS22 RHNO1 RHOC RHOU RINL RMI2 RNASE6 RNASEH2A RNF38 RRM2 RTEL1 RTL8C SACK1D SAPCD2 SCGB2A2 SCRN1 SDC2 SELPLG SERPINA1 SERPINA5 SERPINB6 SERPINE2 SF3B5 SGO1 SH2B3 SHCBP1 SKA3 SLC12A2 SLC1A5 SLC27A3 SLC28A1 SLC2A5 SLC35B1 SLC6A6 SLC9A9 SLCO1C1 SLITRK2 SLITRK6 SMARCB1 SP4 SPAG5 SPC24 SPC25 SPDL1 SRP19 SRPX STC1 STMN1 SULF2 SV2A SYNE3 SYT8 TACC3 TAGAP TCF19 THEMIS2 TICRR TIMM23 TKTL1 TMEFF1 TMEM132A TMEM165 TMEM190 TMEM63C TMX1 TNFRSF19 TNFRSF6B TNFSF13B TNS3 TOP2A TPX2 TROAP TRPM2 TTC39A TTK TXLNG TXN UBE2C UHRF1 UNC13B UNKL USP34 VASH2 VDAC1 VPS13B WDR72 WFDC2 XCR1 XG XRN1 YIF1B ZBTB4 ZCCHC24 ZEB1
Column: srep26813-s3.xls-DEGs_HD_vs_LD_DESeq2-Unnamed_7
Caption: Supplementary Dataset 2

Genes (123): ADGRG2 ALOX15 AMIGO3 ANG ANXA2 APCDD1 ARFIP2 ARSL ASB8 ATP2C2 BMP1 C3 CALCOCO1 CAPSL CARMIL1 CAST CD14 CDO1 CEP57L1 CLU CNN1 CNTFR COL4A5 COL8A1 CRIM1 CSRP1 CYBRD1 CYP1A1 DES DHRS11 DPYSL3 EMC6 ENPP5 ERBB2 FABP4 FLNA FLVCR1 FTSJ3 FUT6 GALE GATM GNL3 GRK4 GTF3C1 GTPBP4 HEPACAM2 HGH1 HHIPL2 HOXC10 HSPA8 IGF1R IGF2 IGFBP3 IGFBP5 IMP4 ITGB6 KREMEN1 KRT7 KRT8 LARP4B LETM1 LPCAT3 LRATD1 LRRC59 MAML3 MAT2A MDGA1 MERTK MGAT5 MPO MROH6 MRPL15 MST1R MYH14 MYH2 MYO10 NARS1 NEB NEDD4L PAM PCMTD2 PDLIM5 PEMT PMM2 POPDC3 PRICKLE1 PRKCH RAB11FIP1 RELT RGS12 RIMS4 RIN2 ROGDI RSAD2 RUNDC3B S100A2 SDC1 SDR9C7 SERPINA1 SERPINA11 SERPINA5 SESN1 SESTD1 SFXN2 SIK2 SLC10A6 SLC12A8 SLC25A22 SLC6A16 SLC75A1 SLC7A4 SLC9B1 SLITRK6 SMOC2 STC2 STRA6 SULT1C4 TAGLN TMEM45B TMEM71 TMX1 TNFSF10 VIPR1
Column: srep26813-s2.xls-DEGs_HP_vs_LP_DESeq2-Unnamed_7
Caption: Supplementary Dataset 1

Genes (20): AHNAK B2M CD74 COL3A1 CSN3 EEF1A1 EEF2 IGLL1 LTF MT-ATP6 MT-CO1 MT-CO3 MT-CYB MT-ND1 MT-ND3 MT-ND4 PABPC1 RPS3A SPP1 TPT1
Column: srep26813.nxml--Gene_name
Caption: UBE2C can be considered as novel promising candidates for counteracting stress, inflammation and disease (**Table 4**)  Expression changes of the candidate genes in bovine mammary tissue with high milk protein percentage compared to low milk protein percentage during the non-lactating periodLTFFCGR3AMEGF10RRM2UBE2CSERPINA1INSRGALEIGFBP3

Genes (9): FCGR3A GALE IGFBP3 INSR LTF MEGF10 RRM2 SERPINA1 UBE2C
Column: srep26813.nxml--Symbol

Paper: PMC4890585
